Source: Rummagene, which extracts columns of genes from supplementary tables. Genes are given as human symbols even where the study used another organism, and not in the table's order.

Genes (775): ASB15, DTX4, RAB40A, SPSB3, ZBTB20, PSMB9, UCHL1, HERC1, FBXL5, TRIM37, RAB40AL, FBXO3, PSMA8, FBXO8, FBXL14, TRIM36, OBI1, USP15, USP51, ASB4, USP19, KLHL9, RNF217, PSME4, KLHL29, ZBTB16, USP9X, CCIN, RNF125, RNF130, KCNC1, DTX3L, USP27X, PCGF6, RNF25, KLHL30, MKRN1, BTBD1, GTF2H2, ZFAND3, UBE4A, ZBTB41, UBE4B, RCBTB2, RNF19A, TRIM2, USP38, RNF138, PSMB7, FBXW5, TRIM39, KDM2B, FBXO36, USP4, TRIP12, TRIM40, MID2, KLHL28, MKRN3, BTBD17, TRIM15, CISH, KCTD12, WWP2, MSL2, FBXL4, KCTD6, FBXO42, SHKBP1, NACC2, ZBTB3, USP37, KCTD8, MARCHF3, KCTD21, OTUD5, KLHL1, RNF145, TRAF5, SPOP, RNF214, RFPL1, DCST1, KLHL25, CDC34, ZBTB25, RNF4, FBXW2, MARCHF5, UBA7, UBE2D4, UBE2E1, TRIM11, DTX2, NSD2, PAN2, ARK2C, RLIM, KCNC2, KCNRG, RNF148, KBTBD12, UCHL5, FBXL15, KLHL32, FBXW8, USP42, MIB1, RNF175, OTUD6B, RFFL, UBE3A, BTBD9, ZBTB32, TRIM34, LONRF2, PSME2, UBE2V2, FBXO32, RNF135, RNFT1, TRIM46, FBXO41, FBXL7, KCTD14, NFX1, OTUB1, BTBD8, USP46, USP18, UCHL3, KCTD5, GMCL1, JOSD2, ZNRF4, COPS6, ZNRF2, USP53, USP36, MAP3K1, BIRC2, RNF26, KCNS2, PSME1, FBH1, KLHL7, UBE2G1, USP25, SAE1, SPOPL, KCTD1, RNF185, TRIM62, MNAT1, WSB2, MYCBP2, TRIM23, ASB16, ZBTB7C, KLHL23, FBXO9, CBLC, RBX1, ECPAS, PSMA5, ZBTB17, FBXO2, KCNS1, FBXL3, OTUD7A, KLHL17, KCNB2, MEX3A, UBE2L3, KLHL22, HERC2, SPSB4, KLHL4, LONRF3, USPL1, SKP2, PEX2, ZBTB44, KBTBD11, RNF121, USP6, RNF170, SH3RF1, KCNA3, PSMD13, KCNC4, PSMF1, HECW1, FBXO24, USP30, KCNB1, SYVN1, CCNB1IP1, PJA2, TRIM58, PSMD7, RNF6, UBA5, PHRF1, FBXO21, USP13, NEURL3, MDM4, MID1, PDZRN4, PSMA7, PSMD8, MPND, MARCHF1, KCNV1, PSME3, USP31, USP34, RNF113A, PSMA6, ZBTB5, PSMB4, FBXO10, PRKN, ASB13, UBE2C, USP48, PATZ1, KLHL14, AMFR, FBXL8, KCNA2, CPSF1, USP11, BRCC3, BAP1, USP28, ANKFY1, ATG3, MARCHF8, ASB9, TRIM65, ATRX, ZBTB38, KEAP1, UBR4, WSB1, ZFPL1, ARIH2, ARMC5, PSMB11, ZBTB11, OTUD3, KLHL21, FBXO25, PSMC3, TRIM59, UBE2S, RNF111, FBXO28, FBXO17, VCPIP1, USP17L2, DZIP3, UBA6, UBE2G2, PML, RNF19B, PSMB10, SMURF1, TRIML1, ZBTB1, RNF166, ATG7, RNF32, PSMB1, USP35, KRT8, EIF3H, UBE2QL1, PSMG4, NHLRC1, VPS41, PSMB2, KLHL24, RFWD3, USP2, UNKL, RSPRY1, KCTD9, UBE2N, RNF128, UHRF2, RFPL4A, USP29, TRAF6, RNF103, TRAF7, UBE2NL, KCNS3, SMURF2, MEX3C, SOCS1, ZBTB45, TRIM33, HECTD1, USP20, FBXO7, TRIM4, ZBTB6, RNF139, SH3RF2, RNF126, NOSIP, XIAP, TRIM56, MEX3B, BACH2, USP26, RNF144A, KCTD13, ENC1, BACH1, ZBTB35, RNF141, IVNS1ABP, RNF208, BTBD10, RBCK1, BTBD3, KLHL38, TRIM67, RNF114, KLHL27, USP16, LZTR1, RNF213, FBXO30, MARCHF2, USP21, USP49, FBXO4, STUB1, TRIM26, LNX2, TRIM28, CNOT4, RNF39, TRIM54, PJA1, IBTK, RNF146, HERC6, UHRF1, MYNN, YOD1, UBE2E3, VHL, KCNA7, KBTBD4, RNF40, SHPRH, TTC3, BTBD6, KCTD15, RNF207, PSMD1, MYSM1, UBE2U, ANAPC11, TRIM8, ABTB3, RNF180, FBXO6, UBE2H, DTX3, KCND1, PSMC3IP, ZSWIM2, UBE2Z, ASB5, KCND3, RNF183, TNFAIP3, FBXL13, ASB14, TRIM69, PCGF2, HUWE1, USP43, FBXO15, KLHL34, ZBTB2, RNF24, TRIM5, UBA2, OTUD7B, MARCHF9, BCL6B, PSMD4, PRPF8, TRIM41, UNK, RNF113B, RC3H2, KCTD10, RABGEF1, USP50, UBR3, RNF112, PHF7, ATG10, TRIM13, TRIM35, MGRN1, FBXL12, ZBTB10, RAG1, RNF215, UBE2T, TRIM6, COP1, LGALS3BP, PSMA1, FBXO33, UBE2B, TRIM17, UBE2W, PSMG3, HECW2, RING1, HLTF, ATXN3, KCNA4, CCNF, RNF17, RNF187, PSMA2, RNF7, CYLD, LNX1, BRCA1, KCTD20, TRIM72, KBTBD2, ZBTB8A, USP47, SF3B3, SPSB2, HERC3, PSMC2, RAB40B, PSMB6, PSMD5, UBA1, KCND2, ZBTB7A, PSMD10, RNF122, PSMC4, OSTM1, DTX1, KCNA5, TRIM9, RNF5, FBXL6, TULP4, UBE2Q1, ASB6, USP3, KCNG3, KCTD2, HIC2, NFXL1, HACE1, MDM2, TRIM49, NSMCE1, PEX10, SOCS5, RNF149, FBXO16, SPSB1, PEX12, BMI1, KLHL8, MARCHF7, RNF186, KBTBD6, USP24, USP1, PSMD6, TRIM10, KLHL6, KCNA1, DPF1, PSMD9, RNF220, TRIM74, KBTBD3, ZBTB12, SIAH2, OTUD6A, TRIM77, RNF11, ATXN3L, KLHL10, MARCHF10, ZBTB26, KLHL20, FBXO40, COPS5, TNFAIP1, PSMB3, CUL9, ZBTB43, ZBTB40, RNF13, ARIH1, TRIM45, NEDD4, BRAP, TRIM7, PSMG1, TRAIP, PPIL2, ZBTB7B, HECTD3, RNF2, SOCS4, FBXO27, PSMC5, PSMC6, UBE2F, NACC1, UBE2E2, ABTB2, ECT2L, UBE3C, USP40, KDM2A, UBE2J2, FBXO45, ZNRF1, USP9Y, FBXO5, USP45, PRPF19, RC3H1, UBE2M, KLHL12, RNF10, ZBTB46, UBR1, FBXL20, RNF151, ZFAND5, FBXL18, MARCHF6, ZBTB48, TRAF4, KLHL36, RNF216, RNF152, CGRRF1, RNF43, VPS18, TRIM43, FBXW4, BCL6, HERC5, FANCL, RNF14, ASB10, ASB18, PDZRN3, ZBTB9, ZBTB49, RNF44, SOCS7, KLHL15, UBE2D1, BTBD7, ASB17, PSMD2, TRIM25, RHOBTB3, TRIM32, VPS11, RCHY1, PCGF5, RNF38, KCTD7, ELOA, JOSD1, FBXO44, KCNG1, RAD18, UBR2, OTUB2, TRIM48, UBE2D2, RBBP6, RAB40C, HIC1, RNF34, KCNC3, KLHL33, RFPL4B, CBLL1, STAMBPL1, ZBTB4, TRIM3, PSMG2, FBXO34, USP14, USP6NL, RNF182, USP12, MUL1, ZNRF3, RNF133, ASB11, TOPORS, KCNA6, MOCS3, LRSAM1, BTBD2, PSMB8, TRIM47, TRIM22, USP33, UBE2O, MKRN2, TRIM64, ZRANB1, KLHL26, KLHL18, RNF115, UBE2K, RNF212, KCTD3, FBXO31, PSMD3, CBLL2, ZBTB37, TRIM31, FBXW7, PSMA4, UBA3, KLHL5, NAE1, UBE2L6, FBXO38, KLHL31, HERC4, UBR5, RNF31, ZFAND6, ANKIB1, LONRF1, KCTD16, USP54, ASB8, FBXO46, PSMD12, PCGF3, RAPSN, USP44, TRIM63, KLHL13, FBXL16, TRIM50, PSMC1, TRIM38, ITCH, TRIM61, GZF1, ADRM1, UBOX5, FBXL2, USP39, MARCHF4, KCNA10, RCBTB1, UBE2V1, BIRC3, TRIM27, KLHL3, STAMBP, PSMD14, RNF168, HECTD2, RNF41, NEURL2, UBE2I, UBE2R2, USP8, ZBTB24, OTUD4, USP32, RNF150, FBXW11, USP5, MYLIP, RNF123, RHOBTB2, BARD1, ZBTB22, PSMA3, WWP1, KBTBD7, G2E3, PSMB5, VPS8, RNF8, UBE3B, BIRC6, CBLB, BTRC, ASB2, PCGF1, RNF181, CHFR, WDSUB1, MEX3D, ZBTB39, MARCHF11, SOCS6, TRAF2, KLHL11, UBE2Q2, MIB2, USP7, FBXO11, RNF157, CBL, TRAF3, FBXO22, TRIM60, RHOBTB1, TRIM21, BFAR, RFPL3, KBTBD8, TRIM68, EIF3F, RNF169, RNF20, OTUD1, SOCS2, UBE2J1, UBE2A, TRIM24, ABTB1, ASB3, TRIM52, SIAH1, TRIM42, NEDD4L, KCTD4, SOCS3, PSMD11, KCTD17, ASB7, USP10, ZNF598, ZBTB33, UBE2D3, DDB1, TRIM55, GAN, BIRC7, USP22, RNF167
Column: aging-13-203411-s002.xlsx-ST1-UPS_genes-Unnamed_1
Caption: We analyzed the expression of 804 UPSGs (**Supplementary Table 1**)

Genes (114): PSMD2, FBXO6, OSTM1, ANAPC11, PSMA7, RBCK1, PSMD11, PSMB2, USP5, PSMB7, PRPF19, FBXO5, PSMA3, CPSF1, UBE2M, USP11, PML, CBLC, ZNF598, ZBTB7C, TRIM55, TRAF2, MSL2, HERC5, FBXL6, KLHL38, PCGF1, ADRM1, SIAH2, SHKBP1, PSMA4, TRIM47, PSMB5, ZBTB7B, PSME2, USP18, RNF144A, TRIM72, LGALS3BP, SAE1, TRIM21, ASB10, SMURF1, UBE2V2, USP1, PSMB9, RNF145, PSMB4, CCNF, RNF213, PSMD3, PSME1, SKP2, BFAR, RNF7, UCHL1, FBXO45, TRIM65, SOCS1, RFWD3, UBE2L6, PSMG3, UHRF1, FBXO2, PSMB3, RNF26, HLTF, RNF19B, PSMD10, PSMD4, UBE2C, TRAF7, RNF168, TNFAIP1, BIRC2, PSMG1, USP14, TRIM22, PSMC4, PSMD13, KCTD17, RNF141, USP2, PSMC2, TNFAIP3, UBA6, BRCA1, USP39, LNX1, IVNS1ABP, KLHL5, PSMB8, TRIM54, UBE2Q1, MEX3D, TRIM63, UBE2T, ASB11, KLHL33, PSMB1, SOCS3, TRIM28, PSMC3, UBE2Z, ASB8, PSMC3IP, PCGF2, PSMA1, ASB5, PSMD14, USP54, DTX3L, JOSD1, NACC1
Column: aging-13-203411-s003.xlsx-ST2-USExp-UPS_genes-Supplementary_Table_2_The_114_differentially_expressed_UPS-related_genes_UPSGs_identified_in_HNSCC_in_the_present_study
Caption: change| > 1.5, Figure 1A, 1B. The genomic information of DEUPSGs was shown in **Supplementary Table 2**

Paper: PMC8436932
